Source: Rummagene, which extracts columns of genes from supplementary tables. Genes are given as human symbols even where the study used another organism, and not in the table's order.

Genes (5): ARSB FHL2 IQSEC1 MGRN1 NIPBL
Column: 42003_2023_Article_5725.nxml--Gene
Caption: (DMPs) that surpassed the genome-wide significance threshold (Bonferroni adjusted p value < 0.05) (Fig. **1**)  Significant differentially methylated probes in the DLB EWASARSBLINC00173MGRN1FHL2NIPBLIQSEC1–

Genes (112): ACIN1 ADIPOR2 ADNP ADORA2A AFG3L2 AKAP6 ANKRD11 ARHGAP45 ARHGEF17 ATG16L2 AZU1 BEAN1 BLOC1S2 C1QB CACNA1D CAMTA1 CARMIL2 CCND1 CDC25B CDC50A CDH9 CEP95 CHCHD5 CKB CORO1C CPEB4 CPNE1 CUX2 DGKG DIPK2A ERICH1 ERO1B EXOC8 FAM149A FBRSL1 FBXL14 FRMD4A GATA6 GDNF GJC2 GNAS GPR15LG GPR37L1 GUCY2D H2AC18 HLA-DMB HOXA2 HOXA3 HOXA5 HOXB1 HOXB3 HOXB9 IER3 IFT70A IRS2 JADE2 KCNE1 KCNN4 KIF21B KLHL33 KLRG1 KRT77 LOXL1 LYPD6B MAP7 MRFAP1L1 MRPL36 MTA3 MYO16 NAV2 NHSL1 OR10Q1 PCDH17 PCNT PDE10A PHYHIP PPP3CA PSMC3IP PTK6 RASA3 RASGEF1C RBM33 RHOJ RIN3 RNF169 RPL31 SDC1 SEPTIN7 SH3PXD2B SLC35F2 SLC66A3 SLFN12 SLIT2 SPRTN SRSF7 SSRP1 SSX2IP SYBU TCP1 TEX264 THBS1 TMCC2 TNS3 TTC22 USP38 UTP3 WAC WWOX XXYLT1 YAE1 ZFPM1 ZNF710
Column: 42003_2023_5725_MOESM6_ESM.xlsx-Sheet1-Unnamed_3
Caption: changes associated with DLB, and they differ in sample size, targeted tissue, and study design8,10,**3**  Supplementary Data 3

Paper: PMC10770032
